Paper: PMC11831233 (part 17 of 20)
Gene lists read by software from the paper's tables and supplementary files (Rummagene). Names were converted to human gene symbols, whatever the organism studied; row order is not kept.

Column: NIHMS2052781-supplement-6.xlsx-22Rv1_Intron_2247_QIII_genes-22Rv1_Intronic_QIII_genes
Genes (2232): SIRT7, PLPBP, DPY19L2, TMEM43, PNISR, NFASC, ATP13A3, XIAP, MTHFSD, ADPGK, GAL3ST1, ZNF574, AP1M2, PRRG2, PSMD5, BBS4, NDUFA5, AMBRA1, ADGRL2, GLUD1, CCZ1, TBC1D25, SACK1F, UBE2E1, RTN4RL2, SH3PXD2B, IREB2, ANKRD10, GPBP1L1, WARS1, ZNF875, PEX14, PDPR, EYA3, MAP2K4, CDC42EP3, FOXN2, IQGAP1, QRICH1, ACAD10, SENP1, HPS1, ARHGAP1, LZTR1, TSPAN14, RAB40B, RARS2, CCZ1B, CYTH3, ZDHHC7, TBCD, GSR, RNF145, TRAIP, ATAD3B, STYXL1, ARPP19, RMC1, CPNE4, BNIP2, GPD1L, CDADC1, DENND1A, DRC4, EXOSC1, PPP1R9A, ITGB1BP1, PHRF1, ZNF862, RC3H1, UBN1, SSX2IP, ZDHHC21, MMS22L, USP39, YY1AP1, EPC2, C2CD2, DCAF15, FRA10AC1, CCDC137, THAP2, HLTF, PPP6R1, PRDX1, GPR157, HIRA, PDAP1, GK5, CDC27, CHRM3, PARP8, EPB41L2, RPAP3, CDH1, LATS2, MTCL2, CCT4, NRDC, MED12, ZNF518B, NTMT1, EPC1, PABPC1, DDX10, NDUFS2, ZNF611, PMFBP1, CHD1, PPP3CC, MRFAP1L1, FAM13B, VASH2, VPS52, JUP, FAM193B, TGFB1, PARP9, LYPLA1, CAPZA2, LRP6, PCDH19, DNAJB6, R3HDM4, CAPN2, KRI1, MICU2, HSPB8, UHMK1, CNOT4, APBB2, CPSF6, BSG, CIAO1, APC, POFUT3, DIP2B, FRS2, DNAJC11, RPS6KA3, SZRD1, CYLD, MRPL4, RHPN2, DOCK9, TTC23, HIF1AN, LTO1, LSM7, TM7SF3, LRCH3, SELENOW, APBA3, TNKS, MACIR, RAB5A, EIF2S3, PDSS2, FAM174A, KAZALD1, PPP1R3F, CHD4, TBC1D32, SLC2A11, PLEKHF2, HSPD1, OAF, PCNX2, KLHL7, RIOK2, CAMKK2, ASAH1, SPHK2, SPINT1, ATG13, TMED10, DENR, ULK1, FSD1L, APOLD1, XPR1, PACS1, MTPAP, MKRN3, PHF14, RPRD2, TMX3, AP1S3, SULT1A1, SEC62, CREB5, DENND6A, POGK, GPATCH4, SFMBT2, ATG7, SH2B1, ZNF280D, MGRN1, TULP4, CYRIB, CLK2, HNRNPUL1, FHDC1, BRD3, KLF5, RNFT2, PHF20L1, SLC25A26, RPAP1, NSRP1, TMSB15B, VPS18, SAP130, SKA2, TOMM40, ZC3H13, ANAPC7, EPHA7, BCKDHB, SELENOF, TBCEL, CNOT10, SMAD2, SLC38A2, DPP9, NSUN3, THEM4, CGREF1, MRPS9, DDX17, CYFIP1, ATP2B4, NCK2, MACROH2A2, ASH1L, ARID4B, MAP2K5, PARD3, NUP43, ABCC10, PTBP2, DCP1B, ELF5, STRN3, KLHL24, CWC22, MACF1, RHOD, TACC1, SENP5, STK17B, GGA2, PIGK, ITGAV, TMEM181, CSTF3, CDK11A, ICE2, DNAL1, DPYSL2, NETO1, TXNL4B, TNRC6A, ZDHHC18, FKBP15, ZKSCAN1, TRMT1L, ATP8B1, IBTK, PRPSAP2, STX18, FOXP1, ATP2A2, ZNF532, HNRNPA1, TGFBRAP1, WNK1, MAP3K11, LRRC37B, RIOX2, TARDBP, TMEM98, ACE, IL6R, ABHD10, POLR2A, TXNRD2, FBXL5, CSNK1E, CNBP, WTAP, YY1, CYB5R4, KATNIP, GART, MAGI2, DNAH14, SHLD2, HMCES, TOM1L2, SMARCAD1, ZNF467, PAFAH1B2, WDR48, EFNB2, PRKAR2A, TOP2A, KCNQ5, NSFL1C, ALKBH2, GTPBP1, NAIF1, PAK2, LMNA, NCOA3, POLRMT, SLC27A4, MPV17, PRKX, PRDM2, ARHGEF19, CHEK2, LRRC37A3, TARS3, PTPN2, MRPL42, NDUFAF5, SP2, EHD1, GTF2I, CERT1, SLC25A37, PIGQ, DGKH, PSMC6, PARG, TCTA, ENY2, COG8, TXN2, MLLT3, NEDD4, GALNT3, SIMC1, ZNRF3, CDC42BPA, AMOT, IQCB1, UNKL, SENP7, GNAI2, GOLGA2, OSBPL5, TMEM167A, DDX21, PFDN2, ZFC3H1, PRRC1, LAMA5, NEDD9, MNAT1, PIAS1, KCNAB2, UEVLD, ZNF398, NAT1, ANKRD13C, POLG2, NIPA1, PCID2, SETD1A, LLGL2, AP2A2, ATP6V1A, LTV1, NOL11, TRIM24, RAD21, SKA3, SLC25A39, ACYP1, RHOA, SRSF12, GSTCD, NAT9, KCNIP3, SIN3B, GSPT1, DDX1, RBPMS, ACTR3, RERE, HJURP, PRKAG2, SUCO, IQCK, TPD52, PPP5C, CYFIP2, BIVM, PLEKHM2, PTGR3, TRIM13, TCOF1, ZNF618, PPP1R12B, CGN, SACM1L, NUP214, RALGAPB, PRIMPOL, TEAD2, ZHX1, PHYH, MAPRE3, SIPA1L2, MYO1B, ZCCHC7, ZNF302, AFG3L2, RFC2, SELENON, TCFL5, VPS53, NDUFV3, RNF170, UBAP1, MYH9, FAM171A1, CUL1, MRPS22, SETD2, WASHC2C, SPOPL, ANKRD28, CARM1, SEMA6A, RIMKLB, MED13L, POLR2B, IQSEC1, AAMP, CREBBP, KRCC1, UMPS, GSTA4, ATXN2L, SRSF3, CENPL, BLMH, DNAJC2, TDRD9, SPECC1, FAM133B, RB1CC1, SDC3, RNF11, VAC14, SKI, CYP2U1, CEP162, CCSAP, MDM2, RO60, RPL24, RNF150, QTMAN, UGDH, CSRNP2, POP4, RTN1, EHBP1, PTRH1, LSG1, STK11, NBPF9, YTHDC1, B9D1, FYTTD1, OGG1, CDV3, CLASRP, HSF4, ADARB1, RSBN1, WDR12, TP53, MFN1, B3GALNT2, PODXL, PRDX3, TTBK2, ACYP2, DMTF1, TCAIM, SETD1B, KIDINS220, BTBD3, CHD8, MAN1A1, GGPS1, MANF, EI24, PPM1A, ZNF260, EOGT, RRP9, RHOU, ZNF346, ZC3HC1, NAA20, NOC3L, AKIRIN1, PTPRN2, FBXO28, TRIM2, PIP4K2A, ARSA, DNAAF2, RXYLT1, ANKS1A, NSF, HES1, TMEM106C, KIFAP3, THOC1, MALT1, RAB3B, USP47, PHF12, CCND3, TMTC4, NBPF20, MTCH2, ACIN1, CORO7, ARVCF, SPRED2, PPP2R5E, UBE2Z, CKAP5, GNB1L, IFT54, RP9, ETNK1, CSE1L, C19orf12, CASK, CPE, BCL2L11, SLC35E2B, ADAM11, ESYT2, SUPT20H, FAN1, SHROOM3, SCNM1, AGFG1, AFG1L, GLG1, DENND5A, DYNLL1, MED25, INO80D, CUL5, URB2, AHSA1, KDM1A, ZNF777, COXFA4, TMEM131L, TMEM11, TNRC6C, SUPT5H, HEATR5A, SUZ12, OSBPL8, CFAP44, AP5M1, SPTY2D1, RECQL5, PABPC4, CS, SYT7, ATF6B, PHF2, RBM39, PON2, MUTYH, IRAK4, DHX30, CDC5L, SFT2D1, SOS2, GOLGA5, CFLAR, FAM219A, C9orf78, SCRN3, ELAVL2, TSPYL2, SNURF, AKR1A1, MRPL45, POLDIP2, SLC46A1, PSMA1, ACTL6A, PRAG1, FRG1, SIM2, VAPA, PPP1CB, SIRT3, TAF2, KLHDC3, ARHGEF7, MRPL58, CMBL, TADA3, RSBN1L, NEO1, TICAM1, PELP1, MYO5A, TMEM65, RESF1, LPGAT1, ADCK1, RWDD2B, TBCE, SENP2, NDUFA12, SMNDC1, DUS3L, ZNF519, NUCLEOLIN, CORO2A, ZC3H3, SDHAF4, SSBP3, TANK, ADNP, ZCCHC14, RINT1, GRPEL1, ZDHHC4, CAPN7, NMT2, TRAFD1, GOT2, SLC25A36, USP49, SNRPE, WDR47, PDCD2L, WDR5, DSEL, AKAP10, TRAPPC9, NKIRAS2, APBA2, SPATA17, PLA2G15, PGBD2, USP14, MARCHF6, PNN, BRAT1, MAEA, HSP90AA1, MFHAS1, PTPN9, RAF1, CACNB3, PHLPP2, HPCAL1, B4GALNT3, CCDC77, SYK, CHST3, EIF4A1, BICDL1, MOGS, IDS, ACADSB, PIP4K2B, AGAP4, PCF11, GCLM, ARHGAP32, PRRC2A, RNF111, EML4, EDEM3, KDM5B, AGO2, ZSWIM4, ABCC5, C1orf35, MRPS18A, PRPF6, SMU1, TYW5, DDAH2, BAX, HS2ST1, ZNF621, EVL, ERH, SLC35D4, RAP1GAP2, BPHL, SIPA1L3, GCDH, USP11, SHISA5, MR1, SANBR, TMEM260, ADD1, EEPD1, LPCAT1, C2CD2L, PUS10, HEG1, WNK2, MED1, NPLOC4, WDPCP, GPBP1, ZFP41, KIFC1, RAB14, EVI5, RSF1, BCL7A, NOTCH1, DNAI4, MBIP, PPM1F, MYH14, MBTPS1, CHTOP, GGH, RABEP2, NECTIN2, NUP50, AZIN1, EVPL, RAE1, RAB3GAP2, ZNF75A, SETMAR, NUP210, ASCC3, R3HDM2, JPT1, KANSL1L, RNPC3, IQCE, PEX26, ENTR1, ASRGL1, NUDCD3, NDUFAF4, NDUFA8, HDAC2, MSANTD2, NEK11, VEZT, PTTG1IP, POGLUT1, SMAD4, INTS7, ZNF286A, MED6, DHODH, NAA16, SLC9D1, TANGO2, DGKA, YTHDF2, SUPT6H, ADCK2, PER2, CAMTA2, DCTPP1, ZBTB44, KCNJ3, DEF8, LAMP1, RAB1B, WASHC5, ADAM15, ASXL2, TRIM11, UBA1, CEP192, CCDC51, GOLGA1, CLMN, MARCHF7, CDYL, URI1, JMY, TRIM66, ACTN2, ATPAF1, PFKP, PHC3, LPIN3, DCP2, LUC7L, ZNF250, BRF2, NPRL3, HOOK3, TRIP12, OTUD7B, PRKDC, SPINDOC, CES3, TBC1D10A, DHX29, PSMA5, CCDC88C, USP9Y, TBL3, MBD1, NDUFB1, DDX31, ABCC1, ILF2, FGFR1OP2, CDK19, PSMC1, EXTL2, CSK, ADIPOR2, RHBDF2, STMP1, HAPSTR1, RNMT, TTF1, ARL2BP, AFF4, GPATCH3, CLPB, MAPDA, ZDHHC3, PCLAF, MYSM1, MED10, POP1, ZNF462, PHKG2, GEMIN5, EML1, LIMD1, QTGAL, SRD5A1, BRK1, BROX, FXR1, SIRT6, AKAP8L, ASPH, TOP3A, SCYL3, KAZN, HUWE1, HNRNPH3, GOSR1, LAD1, ARHGAP35, DTX4, RAB6B, SBNO1, ARHGEF4, FOLH1, ZNF420, GET3, PEX16, FOXM1, ALDH18A1, ILKAP, DYNC1LI1, YTHDF3, NIN, TTL, BARD1, ORC5, WDR33, H2BC12, RYBP, SNRNP40, HERC1, PPIL2, ATXN2, RIOK3, SLC43A2, SLC25A32, S100A13, CRY1, MGAT1, CNNM4, MAP2K3, MAP3K7, TOP2B, PLXND1, SLC66A2, GAPVD1, MIX23, MBNL3, STAT5B, EDRF1, NOVA1, TYMS, DPM1, RNGTT, MRPS14, NCAPD2, VDAC1, PCMTD1, RCN2, TRIB1, BAG6, ROCK1, C21orf91, CYB561D1, PARN, AGL, PPP2R2C, KCNJ14, NRDE2, MTX3, R3HCC1L, HAUS1, PCCB, ATP23, LPIN2, ANKMY2, AR, FBH1, TADA1, SLC25A29, VPS26B, TENM1, CBL, ABCC6, TNFRSF10A, LZIC, TIPRL, SEPTIN7, ANKRD11, CMTM6, AATF, FLVCR1, BCL9, EDA, ZNF362, TBPL1, PPID, TAF4, EXTL3, RCC2, MCM2, CLPTM1, DBN1, TMEM131, CNST, SRGAP2, GLO1, LMAN2L, ZNF639, ZSWIM3, CIRBP, RABL6, POLR3C, SPNS1, ANAPC5, MKRN1, GRK4, GPAT4, SNRNP70, XPO1, UBE2L3, USF3, ME2, DROSHA, FIP1L1, CLCN2, XKR6, ARK2N, MAPKBP1, FAM81A, SH3BP5, VGLL4, SMARCC1, KAT8, SYT4, RBMX, LRP5, HNRNPA2B1, BRF1, ADAR, RRM2, FAM222B, TXNDC15, RRP15, SPIN1, CAPRIN2, EPHB2, RIMOC1, PCGF6, FBRSL1, PRDM4, TRUB1, PIF1, YJU2B, FAM120A, PPIP5K2, ENDOD1, MSTO1, PPP1R7, NAA25, MARVELD3, TRIM33, SARM1, XRN1, WDR62, NLE1, SRSF11, CCT2, XRCC6, TMCC1, FXR2, C3orf62, ZFAT, FCSK, POLR2E, NDC80, ARIH2, NFKB2, LYAR, ABCF1, MRPS11, PKIG, TAF1B, B4GALT5, ADCY9, SLMAP, YES1, DDI2, MRTO4, YWHAG, ERCC2, RANBP2, LRRC58, TULP3, CLCN7, PPP2R2D, ANKRD40, RFWD3, CD59, MYO1D, ZC3H18, AHCYL1, PPWD1, TCF19, C19orf25, KCTD2, DLGAP1, CDK5RAP1, FAM53C, ZNF451, ZNF273, SEPSECS, DHX33, CBLB, ASNSD1, CCDC50, NOP2, TAF5L, NVL, COG7, MINK1, SS18, WDR44, LSM5, ABR, LIN52, INTS8, PDP1, CNOT6, G2E3, BCL2, ZMYM5, MTSS1, CELSR1, TMEM63B, SDHC, ST3GAL4, ZC4H2, ZNF141, NCOA1, COBL, SNX27, RAD54L2, CEBPZ, VIRMA, BCL7B, TRAPPC4, TOR1AIP2, CLIP4, TTC38, GLB1, KLHL15, ABHD17B, PRMT2, KIF18B, GOLGB1, MARK2, UBL3, MTF1, TP53BP1, RNF169, CILK1, TIMM44, MYL12A, INIP, RMP64, FNBP4, ZFHX3, MYBPC1, UBE2G2, RAB2A, ACOT7, FNDC3B, OSGEP, SHOC2, NFE2L1, HLCS, POU2F1, DHX9, PSMD4, SFXN2, LETM1, SH3YL1, MEF2A, ARF4, CADM2, SYNJ2BP, ONECUT2, UBAP2L, TEF, TMEM116, ERCC6L2, BRAF, MAGI1, MCM3AP, VDAC2, HNRNPD, SPATA7, PABIR2, SMURF2, ELMO2, TUT7, TNFRSF21, MPHOSPH10, MED15, DNAJA3, GOLIM4, AQP1, AP3B2, SYF2, NTPCR, GMCL1, WDR45, AGPAT3, ZNF148, MYL12B, EPHB4, PRMT7, AARS2, RANBP3, EZH2, POLH, SRM, RAB40C, GRB10, CRELD1, ZNF274, PTCH1, ZNF721, ZNF595, CKAP2L, TMEM254, CYB5R3, ILF3, HNRNPF, ZFP64, HDAC7, UPF3A, ARHGAP5, SMAP1, AIRIM, SEMA4A, PEX2, SMG6, TPM4, DGKD, CSMD1, ADPRHL1, QSOX1, GRHL1, PTDSS1, PRTG, PIK3CB, UTP11, NOPCHAP1, STIM2, ZNF589, ZXDC, BAZ1A, UBN2, RPAP2, BAIAP2L1, ATP8B2, APOO, FCHSD2, FYRD1, C12orf76, GABPA, USP5, SHANK2, SEZ6, ZNF219, DBF4, SETX, IMP4, HELZ, VASP, DHX34, LNP1, MEF2D, MTDH, ZNF317, NLGN4Y, CA5B, SSB, EXOSC5, LUC7L3, MGLL, CSPG5, KNOP1, PHIP, SMYD4, MRPS17, CAMK1, ACER3, NAE1, NOP14, ZRANB2, STX2, FLYWCH1, NRF1, PRPF8, MSI1, SRP9, CDH6, CETN3, ZNF426, RALBP1, BRD2, IGF1R, SNTB2, PXK, CTNNBL1, MACO1, HNRNPL, TTC14, HSDL1, PANK2, SNRPC, RBIS, TIPARP, CROT, DIS3L2, TONSL, HNRNPK, AIF1L, MRI1, BRAP, EIF4E, ZKSCAN5, ZNF397, CACYBP, RTN4RL1, SULT1A2, SLC71A2, NOP56, FAM227A, COX16, SAFB, KLF13, OGDH, AP4M1, SOD1, CEP104, RBFOX2, TTC39C, COQ8A, RLF, CSKMT, STAT3, EXT1, PEX6, DAPK3, ST3GAL2, CAMSAP1, BASP1, TNPO2, ALCAM, BMS1, PLEKHH3, RETREG1, ZNF431, MAF, DCAF5, RBM17, INTS1, ELOC, PLIN3, TYW1, GOLGA4, EVI5L, GJC1, POLB, LRIG1, CCT6A, TSEN2, TUBB, ZBTB37, CEP170, KIF1B, NDUFV1, PRRC2C, RILPL2, WIPI2, KDF1, TTC31, AUTS2, SF3B2, NBEA, FAM204A, IL17RB, RAPGEF2, TTC3, ZNF212, RFX7, ITGB5, TELO2, ZNF138, KDM2B, ZBTB35, CIAPIN1, EPB41L1, BTNL9, MAST3, GSTM2, H2AZ2, KIAA1549, SFSWAP, DOCK3, SYNRG, FHIP2B, RGS5, MIDEAS, ELF3, CDC42BPG, SASH1, GALT, KPNA5, PIK3R1, SORBS3, GTF3C1, CPEB3, DSP, ING3, RBBP6, TMEM14A, DOT1L, BOD1L1, UBXN7, PRPF40A, ETV5, NT5DC3, ACOX1, BCL3, FAHD2A, PRTFDC1, RNF157, NALF2, POM121, TBC1D16, CCNE2, SYBU, PPP6R2, PAN3, NHSL3, HIP1, ZNF638, ZBTB5, PATZ1, SNX6, SHCBP1, UROS, SEC24C, YEATS2, NAA50, PBRM1, BTN2A1, LSM1, ENOX2, CASC3, HGSNAT, TEAD1, OCRL, CEP85L, PPME1, WDR3, SACK1D, U2AF1, USP24, PKP4, ABCB9, BCCIP, RDH13, PPRC1, CEP350, TDRKH, BCR, TERF2, RNFT1, MTO1, EZH1, AGAP5, JTB, TRA2A, SIKE1, NBEAL2, XPO4, SECISBP2L, EEF1D, CBX3, CWF19L2, IK, GTF2A2, ST13, KCTD5, HEATR1, PTPA, METTL2B, SNU13, PPP4R2, FAM107B, USP13, HMOX2, AURKA, OBI1, COX11, RPS6KA4, UBR4, ZNF430, DACH1, HNRNPU, ITFG2, DIAPH1, KIAA0930, UBTF, CCT5, VPS26A, KIF1A, MINDY2, ORC2, DBR1, SEPHS1, MPP1, NINL, TPR, XYLB, SNX4, GNG4, ARHGAP17, RSU1, C3orf38, PSMG2, ZNF266, AMN1, KANSL1, ITGAE, BMPR2, ATG3, LSM14B, ZSWIM6, SLC20A2, GTF2E2, LGALS8, IMPDH2, DPP8, RPP14, PAG1, SPAG7, KBTBD11, GOPC, MAPK8IP3, MAN1B1, FBXO25, PPP1R16A, ERCC4, ATG4B, INTS11, NENF, SLC25A13, ANGEL2, MFN2, CRIP1, RASA4B, KIF3A, ARB2A, RABIF, TMED9, ZFP82, N4BP1, UBE2T, VDAC3, DCAF13, DCAF6, SIK3, PIP5K1A, OSBP2, GALNT10, DNAJB12, ZNF335, RPSA2, ANTXR2, TMEM167B, EMG1, CMIP, BANP, SNX2, UVRAG, NECTIN3, HNRNPLL, INTS3, PARP1, GMEB2, NIFK, CCDC127, ITFG1, IPO13, ENAH, NCAM2, POMGNT2, SLCO4A1, NDUFB4, ARV1, MTRFR, FBXO3, NBPF1, CSNK1G1, ZNF793, SEC31A, PSMD12, TMEM258, CPSF3, TP53BP2, ZNF320, ZNF512, SLC25A33, TESMIN, UBR5, SS18L1, CCNK, KCNN2, FAXC, PPM1D, LRRC27, TNPO3, INPP5E, JOSD1, WBP1L, GPD2, IFT88, SET, SESN1, CENPF, ZHX2, CAMK2G, EXOC6B, INTS9, TRPS1, API5, ANKLE2, TMEM9B, TCERG1, USP6NL, FUS, WDR59, SUCLG1, TBCCD1, BTBD7, LHPP, NF1, RND3, ATG16L1, SOX13, EXOSC2, STEAP1, OSGIN2, PTGFRN, PRPF3, TOP1MT, COL4A5, GPALPP1, ZZZ3, OXSM, CNOT8, NIPBL, CDH3, CCDC150, MARK4, SLTM, SLC35B3, YWHAE, HDHD3, ABHD12, ACSL3, DPF2, SCAMP5, RCC1, VSTM2L, PRKD2, IDH3A, PSMA2, TPX2, RAB10, SGMS1, PDZD8, RAB22A, ST3GAL1, SENP6, CALM1, NFAT5, SDCCAG8, CARS2, IKZF4, AFMID, JADE3, ADCK5, TXNL1, FAF2, NUDT4, CUL3, EXOC5, NUP58, KLHL18, HYCC1, ATP9B, KIF22, C6orf89, CLTC, RPN2, FRYL, SLC25A42, LSM3, BCDIN3D, CDKN1B, EIF2B4, EXOC7, GRAMD1A, RNPEP, ACBD3, GNA12, ADCY6, NBPF12, MAGOH, BRD4, ANAPC13, MMS19, ZNF746, KCTD18, ADPRS, TRERF1, HERC2, MTIF2, CENPV, ARHGAP21, UBE2O, PMS2, UFM1, MAP1B, CFAP263, MDH1, HINFP, LPXN, ERN1, TAB3, MEAF6, CHMP5, ACTMAP, PPM1L, PITHD1, CEP126, WRAP53, GPKOW, MKLN1, MKNK1, TSHZ1, POLR2M, AP2A1, CDKL3, ZC3H8, ANKRD27, CCNL1, CALD1, SLCO5A1, USP4, NUP93, SF3A1, TUT4, ELOVL2, SERINC1, NUF2, EXT2, RGPD8, TAF8, ZFYVE21, RASSF1, GTPBP10, FERRY3, RELCH, DNAJC7, HTATSF1, DENND1B, PSMD13, NPIPB4, UQCC1, UQCRC1, GPC6, SCPEP1, TACC3, SHQ1, ZNF510, SNRPD1, SP1, EEFSEC, YAF2, PAPOLA, SMARCD1, RORB, NBPF15, HIC2, CNIH4, DGUOK, KMT2A, RBBP4, BPTF, BKGD, DSTYK, HIPK2, PDCD11, TRAPPC10, ITPKB, NUDT2, ADGRL1, NFATC3, PIGG, CSNK1D, ZNF106, UBA5, NFYC, NRIP1, ARMC6, PPIE, UBE4A, CCDC142, SAMD1, EIF3A, CSDE1, ATG12, GPR137C, AKIRIN2, GAREM1, CACNA2D2, IKBKB, PI4KA, DCAF8, EARS2, TUFT1, HSPA4, CHCHD6, LATS1, AP3M2, CNOT6L, CAMSAP3, ANKRD16, ACO2, TASOR2, TAB1, RANBP10, ZNF726, ZNF100, SETD5, UBE3C, NEK9, DYM, PRKCZ, TMEM184A, GPR35, IKZF5, AGGF1, RCAN3, AKT2, FLAD1, ATP6V0D1, GNS, MFAP3, FBXL18, USP16, NDUFV2, PEA15, ARMH3, EEIG1, DDX20, TRMT10B, SETDB1, PSD3, CNOT9, ZNF384, ASB13, DERL1, UBE2J2, TRPM2, HNRNPC, NISCH, CCNT1, NDRG2, TFAP4, GPN3, GANAB, MTG2, MAP4, KLF7, ORC6, PDCD6IP, TBCB, PI4K2A, CHD2, TRIM26, IFT140, GTF2A1, RNASEH2A, TBX3, NIPSNAP2, ARGLU1, ADA2, SSU72, PDCD7, PLCG1, SPOCK1, ZNF217, TMA16, PWP2, GRIPAP1, ZNF37A, ABCB10, LINGO1, G3BP1, RTTN, GBF1, VPS8, SEH1L, DISP1, TBK1, NBPF11, URM1, PGAP3, TBC1D14, SUPT16H, RSRC2, TUBB3, ERP29, VIPR1, SPRTN, RNF122, CCDC24, ETV1, NUMA1, UTP4, CAB39, RIOK1, DZIP1, XTBD1, PPA1, ZNHIT6, MCAT, LRIG2, CTTNBP2NL, KPNA2, LIMK1, RBM48, SSX2, SLC4A1AP, MAD1L1, BMP2K, SSH3, NR3C1, URGCP, BCL2L1, JDP2, SLC16A7, TFDP2, RUVBL1, WDR53, POLL, GGCT, TANC1, IP6K2, CAPNS1, ULK2, AP5Z1, DDOST, PCNX3, UTP6, PPP2R2A, PPM1G, NSD3, SON, DDX49, ATRN, KLC4, CTTN, MIB1, TGS1, QRSL1, NF2, TTYH3, TMEM128, ATP6V0A1, ARFGEF3, TLK2, GOLGA3, GSTO2, TSLIG1, ZNF566, PLCB3, WDR26, SLC25A25, TMTC2, EXOC3, ABCF2, NUMB, ZNF445, CNNM2, DYNC2H1, TGFBR1, SNRPB2, QSER1, NOL9, EMID1, HACD3, AOPEP, SEC14L2, PNKP, POLR1C, ADSS2, SEMA4B, TAOK1, GRSF1, MICALL1, RAB30, NFIX, BRD7, LETMD1, FZD6, RRP12, ST7L, GATAD2B, ZNF652, KDM4A, FBXO32, DDA1, SLC39A9, FNTA, ERLIN2, CIRSR, NOL10, PRR4, ZNF529, TRUB2, COTL1, EIF2AK4, SMG5, GLMN, TRIM4, ZNF585B, HTT, CCT8, GHR, CLPX, ZNF43, C15orf40, TOR3A, RPIA, TMEM238, ANP32A, HMBOX1, PRUNE2, GTF2E1, BID, PCSK6, DAG1, MTRES1, CBFA2T2, AZI2, OGT, TXNDC11, DDX52, SMS, NAA60, TIMM17A, ZNF124, SLC33A1, ATRIP, ZFPM1, PPP1R10, RTKN, DMXL1, CHSY1, SPIDR, RNF146, RIMS2, GULP1, ESRP1, IMPA2, ZNF347, UBA3, LAPTM4B, MIA3, SEZ6L2, TYW2, CEP135, REXO1, KHDC4, REXO4, FNBP1, UQCR11, ATAT1, CTR9, RALGDS, UIMC1, CYTH2, WNK3, DCBLD2, EXOG, BLOC1S2, CDCA8, HSP90AB1, MORC2, USP30, POM121C, ZMYM4, POU6F1, RP2, MYEF2, PTBP1, ACTR3C, KAT6A, G3BP2, KANSL3, RETREG3, SUSD6, RAB12, C6orf62, PROSER1, ELP6, STX7, NSD1, IFT172, KANK1, DSTN, C5orf63, TCEA1, KMT5A, FBXO41, SBK1, GARRE1, NLGN2, R3HDM1, EPRS1, NMT1, SEPTIN9, FOXA1, PSMA7, NEGR1, PGAM2, PTPN14, NBEAL1, SIN3A, ZDHHC14, C2orf42, DUS2, GPN2, RABEP1, DNAJB11, OSBPL1A, ELP2, ATN1, USP32, ZDHHC1, DNAJA1, AMOTL1, BIK, ACTR3B, GSAP, HNRNPM, VAMP3, ATAD3A, SMG9, ZCCHC10, RPRD1A, PRRC2B, ZNF780B, PPP2R5A, MYRF, ZNF738, TRA2B, TCP1, ANKRD12, MTMR9, TATDN1, GAS2L1, ZNF668, NUP54, CWF19L1, FSAF1, CHD7, TYW3, SNAPC3, DSCC1, SNRNP200, KCTD13, ZC3H7B, SOX4, HOXB13, TRAK1, EXOSC10, ZC3H14, MED27, SPPL3, PARD3B, TMEM79, PPP4C, NCOA2, NEURL1B, LMLN, EIF4EBP2, RTF1, TAF1A, POGZ, RETSAT, MSN, PDE4DIP, MYBL1, UBXN2B, WAPL, SEPTIN8, PEX10, VPS51, EPHA10, VAMP4, ZCCHC9, ETV3, PTCD3, TMEM222, ZNF326, SLC25A20, DCAF1, DNASE1, SMARCA4, NFATC2IP, CD276, ZNF257, PLTP, CLHC1, PIK3CA, CHMP2B, RBM23, CADM4, KDM2A, SPTAN1, PGS1, DHDDS, RBM6, INPP5A, HP1BP3, TRIO, SYNGR1, SMAD5, ZBTB41, KHDRBS1, POMGNT1, GTF2H1, ARPC5L, RUNDC1, ZFTRAF1, DPM2, HNRNPA0, VPS13A, CHD3, CRYL1, NBPF3, TENT5A, NCOA5, RBM11, DOCK7, TBC1D20, ODF2L

Column: NIHMS2052781-supplement-6.xlsx-22Rv1_Intron_1635_QIV_genes-22Rv1_Intronic_QIV_genes
Genes (1628): COA4, UQCRC2, ZNF254, INTS12, FBF1, BABAM2, CRBN, PDE4A, TFG, BRMS1L, MRPL16, OAS3, CENPK, ZCCHC2, ZNF337, EIF2AK2, CNKSR3, DYNLT1, HSCB, MAN2A1, EFCAB10, ZNF740, GPSM2, EIF3E, ARL6IP5, AIDA, PDHB, SUGT1, TMEM143, METTL4, NFIB, BRWD1, ALDH6A1, CTNNBIP1, TSPAN13, STAT6, ORC4, TM9SF2, RPL39L, TIMM50, AP3D1, ANAPC4, MICU1, SLC7A8, TUBA1C, SAMD4A, CHRNA5, MKS1, MTCL3, LMBRD2, MOSPD2, MIGA1, USP31, TBC1D9, KDM1B, IRF3, RIC3, TUBE1, NUCKS1, SMAD3, CERS5, CAST, GK, OS9, CCDC18, THUMPD2, RPS13, WBP2, MKI67, MAPKAPK5, FOXO3, FAM241A, LTA4H, RFC1, SLK, SLC16A3, RITA1, SRRM4, GLA, FLOT2, CPD, SERINC2, ACSS2, ZNF236, CRELD2, ZNF267, CEP57, REV1, NOAZFP, NUP85, LCLAT1, CUL4B, DUSP18, NDUFAB1, PSD4, DEPDC5, TBC1D30, LSR, SNX9, ARNT, DHFR, RNF213, SPCS3, NEDD1, ZCCHC24, FIS1, SCG3, ZNF282, TRABD, PHF10, RHOT1, ALDOA, YBX1, MZT2A, HPGD, GPATCH11, PON1, CCDC93, PPFIA2, TIMCC, LDLRAP1, LTN1, PSMD14, PDXDC1, TOB1, HIGD1A, DNM1, BUB1, MYO18A, ZC3H6, HGF, GRHPR, FAM111B, TEX30, CTNS, ILK, HNMT, FAM177A1, SF3A2, STAM, NFYA, TIRAP, ATG4C, TCEAL8, XYLT2, GEMIN2, UBALD1, ARHGEF35, TSPOAP1, GPM6A, CHAF1B, MATCAP2, KLHL22, ENTPD5, PARP2, PEG10, ELL2, CLIP1, TXNDC12, TMEM135, CDC25B, NR4A1, BLM, PTBP3, APAF1, JADE1, ZFP37, RUFY3, RBMX2, FAM174B, MTERF1, DUT, SLC17A5, WDR72, KLHDC10, PVR, ASPM, TECR, TBC1D22B, RAI1, ENOPH1, OXSR1, RNH1, CYB561, GGCX, UBR7, PFKL, MTMR1, AMER3, SIRT5, HOOK1, PROS1, IARS2, DNAJC10, SAR1B, TBC1D2B, GGA1, HAUS5, TMED2, PLA2G12A, RAD23A, GAK, PDS5A, TARS1, INHBB, GSTK1, WDHD1, MAST1, RPS6KB1, FBXL4, PLIN5, ZNF140, TLE3, PLEKHB2, C9orf85, HBS1L, DHTKD1, SOS1, SGF29, FAM168A, GFM2, CA8, FARSA, CHFR, UNC13A, PNPT1, SAFB2, PATL1, FADS2, UBXN4, TTLL5, SMC3, OTULINL, TK1, DDRGK1, CCNL2, OSBPL3, SQSTM1, GNL1, NIPAL3, DDX19B, UCHL5, IFT25, HDHD2, CWC27, PGD, ZDHHC13, BCL9L, NDUFS1, KIF2C, PAN2, SH3BP1, SLC38A12, CD46, SLC39A14, TCN2, EED, TPCN1, CNOT11, PARP4, CBX5, LSM4, NHLRC2, MRPS30, SIAE, TAF6L, MBNL2, ANKH, KLK4, EEF1A1, FAM32A, DNAJC5, VCPKMT, ERI1, NAPG, TTC7A, SKIL, CDC42, INTS6, DDX50, UBQLN1, DNAJC3, KIF3B, RPL34, TJP3, PHF6, DNAJC24, EPG5, WARS2, NEMF, ACAT2, MCM10, TMEM168, ECHDC2, MLH3, ABI2, CASP3, AMMECR1, ATR, ICA1, DNM2, ALG12, IFT81, TRIR, SH3GLB2, ARSD, IFT57, PTPN6, VRK3, PIGH, PRC1, DDIT3, LMAN1, ATP1A1, ZNF689, CINP, CMPK1, GLRX3, CPLX2, VPS13D, EIF2S2, YIPF6, DNAJC21, CHUK, DNASE2, PSPH, HNRNPA1L2, MAP1LC3B, CTNND1, STRIP1, USP53, CLU, TNPO1, LCA5, FTSJ3, NCR3LG1, ZMYM2, KLF3, PAWR, ATP6V0A2, DEPTOR, TRAF6, ZNHIT1, PM20D2, ELAPOR1, TSPAN3, WDR35, ZNF562, CDK11B, RBM26, TTC6, SQLE, NAPEPLD, PITPNB, RPS11, KAT6B, DENND11, PLAAT3, NDE1, NUP107, CKAP2, HEXA, CLSTN1, RSPRY1, PTK7, LIPH, PDE4D, EPN2, TBC1D13, METTL8, REV3L, INTS4, DTNA, ZNF839, CENPM, PFN2, FOCAD, PSME1, DNAJB1, USP46, ACAP2, ACVR1B, NUDT21, HDAC1, DHRS4L2, TRAK2, SLC13A3, CPPED1, NUSAP1, HEMK2, MYCBP2, HIKESHI, TPD52L2, SCML2, YBX3, KDSR, XRCC2, HIF1A, DNMT1, TRNP1, USP34, KMT2C, TTC9C, ACTR1A, CNTNAP5, EIF5, DCTN2, IPO5, STRBP, DNA2, MAGOHB, AP2S1, TBP, LSS, HDAC5, SYPL1, BAZ2A, CENATAC, CLN8, AP4E1, SHKBP1, HOMEZ, FOXP4, CDKN3, AKAP17A, LARP4B, ILRUN, PGGT1B, ARMC8, MARCHF9, NXPE3, COPS4, BCLAF1, PIK3R3, CEP70, SSBP1, EPDR1, ACACA, UBA2, ATG4D, PEX1, GMPR, SGO1, FAF1, SLAIN1, CABLES2, KAT5, KICS2, ELF1, TPMT, XRCC5, CABIN1, GDF11, APPL1, OCIAD2, EXOC1, CELF1, TCTN1, ZCRB1, LGMN, PFAS, STX4, SWAP70, CRLS1, ICE1, BTG1, SYTL2, UGCG, MSI2, OTUD6B, SIAH2, ISOC1, DMAC2, MTHFR, RPS8, MAP3K3, VWDE, RRP36, SCARB2, RANBP17, MRPS15, DNAAF4, MPC1, FIG4, ZDHHC6, NONO, CHD9, TM2D1, PTPRK, KIF4A, TRMT10A, MTUS1, ZDHHC24, ANGEL1, RBX1, CDKN2A, UQCC2, CCDC124, PHACTR2, ATF7IP, PSMC3, XPO5, BIRC2, MAP2K7, TCAF1, KCMF1, CEP250, PIGF, ZNF28, ZC3H11A, MPDU1, KLHL27, CIP2A, PCMT1, DPP3, PLEKHA1, AP3S1, CEP57L1, SEL1L, ACLY, ANKRA2, RHBDD2, BUB1B, BUD13, LIMK2, MAP4K3, HNRNPR, NEK8, ZFYVE16, PAXBP1, ACP1, ANKS3, PPIL4, DCAF12, RPL35, RPL41, RAB35, GLE1, ATAD2, SLC44A2, DESI2, ETFDH, CEP295, TBC1D9B, SETD3, ARID1B, CDK13, TMEM179B, GABPB1, SLC7A1, STXBP5, PTPN23, KYAT3, CDC42SE2, NOL7, PRKD3, WWC1, EFCAB14, NEIL1, SRP72, KLF11, CSNK1A1, ATL3, AFTPH, ZDHHC5, CHD6, PPP1R12C, HPF1, SNX8, PDLIM1, SMAP2, ALDH5A1, CASKIN2, CEPT1, ZBTB21, XBP1, CENPU, RRP1B, MPZL3, NDC1, PIKFYVE, TUBGCP4, ATG10, S100A10, RPUSD2, TRIM56, CCNA2, IL17RC, AMD1, TSC22D1, PUS7L, MCRS1, CTC1, ATF3, KBTBD2, SLC3A2, ZFAND3, MTCH1, TMEM51, VPS36, SDCBP, PKP2, PHTF1, SPG11, NEK6, TASOR, SH2B2, ARID4A, PTEN, DNMBP, TUBD1, RANBP9, MOK, CAMKMT, ADCY3, KLHL2, ATP6V1C2, ZMYND8, CDK5RAP2, KLHL42, BACE2, L2HGDH, CLOCK, VPS37A, TBC1D22A, UCHL3, PIGB, PALLD, WASHC4, NDST1, SCAF11, ZC3HAV1, GNAS, P2RX4, GGNBP2, MTMR3, USP15, GMNN, MCMBP, SREBF2, DPY19L1, EMC2, TMEM192, PCTP, WAC, EFHC1, VPS4A, KCTD3, PAFAH1B1, GRIN3A, NMD3, NPIPA1, TRIM44, RPS6, IFT38, XRN2, NR1H2, IFT52, SLC48A1, PNO1, PKM, SNRPD2, KAT7, C14orf119, RPL12, PRKAR2B, LIN9, POLR3GL, GSKIP, ATG16L2, TOM1L1, CNOT2, CEP78, SETBP1, AKAP13, ZNF609, DRG2, EIPR1, TMEM62, NUCB2, NCAPG, FAM161B, SCARB1, SLC2A8, KIF5B, B2M, SLC25A17, AKAP9, NUDT9, CDK17, SORD, MIER1, GOT1, ADI1, PRR7, STX3, E2F1, DNAJB14, CCDC138, CAMK2B, VPS54, AFF1, QTRT1, MINPP1, RHEB, HNRNPH1, DNMT3B, TMF1, TRIM5, STX5, CENPO, MINDY3, SVIL, PHTF2, APEX1, TMEM50B, UBA6, CDK2, CNOT1, VPS35, ABHD18, SMIM19, TROAP, SSRP1, EHMT2, TPT1, CHAF1A, RPLP1, CDC25C, DHRS7, TSG101, MGST3, SLC35D1, RBM47, SEC24B, ATF5, NUP98, USP1, BIRC6, SUN2, NARS2, RGS3, ZNF823, TBL1XR1, RRBP1, YEATS4, NCBP1, CTNNA1, SPRED1, USP9X, DDX6, FDFT1, HIVEP1, ZNF704, LEMD3, IMMP1L, CHCHD3, CCNC, SPOP, HAGH, REEP3, SEMA4G, PTMS, SERINC3, TRPM7, VAPB, BOLA3, GNA11, ZNF44, HDHD5, LONP2, SEMA4D, SELENOP, PSMF1, FGD6, ATP1A3, AIMP1, KIF24, KLHL3, UBR2, COPG2, BRCA2, KMT2E, MMGT1, EIF1AD, SGPP1, MTHFD1L, SLC68A1, STAT1, LMO4, STAG2, IPO11, PAK4, THOC7, ENDOG, CCNH, CEP120, PIH1D1, BCLAF3, ELK4, PATJ, DCLRE1C, CD44, SHPRH, LSM2, PLK4, PAFAH1B3, B3GLCT, RPL5, POLA1, EMC3, TBC1D15, ZDBF2, INTS10, CADM1, ATXN3, UPF2, PPIL3, PA2G4, ZNF428, SH2D4A, PLA2G7, ZCCHC17, PPP4R3B, ZBED3, FEZ2, NCAPG2, SERBP1, PRLR, PLS1, RNF214, CSAD, PRMT1, GNG7, RNF114, TCF3, FASTKD1, BCAP29, ZNF207, PSMD8, NADK, BRINP1, LMBRD1, PTMA, MED13, NOLC1, SPAG9, CTDSP2, CCDC34, FTSJ1, GIT1, TRIB3, BIN3, HDGFL3, SPG21, RAB11FIP4, PRIM2, SPDL1, HAT1, EIF2AK1, TMEM170B, ADSL, SLC12A2, LPP, CC2D1B, NAALADL2, ERGIC1, DSG2, ENTPD6, MECR, MAP3K2, CAPN1, GTF2H2C, EIF4H, AHCY, ALG1, QKI, MCUR1, GTF2H2, COPS8, USP22, CCS, TMC4, GPHRA, UBR1, BCOR, TTLL7, AHI1, GATB, PMS1, SOCS4, DGCR8, ECI1, YME1L1, DAP, WDR36, RLIM, MLPH, NECTIN1, KNL1, ASCC1, SH2D3A, ING5, STK38L, NMRAL1, SLC9A1, TLK1, MRRF, PIK3C3, TRIM36, FBXO38, SLC44A3, POLE2, POT1, CNTNAP2, CPSF2, GEN1, NRXN2, MMUT, PUM2, HID1, RPL26L1, SNRPD3, RSRP1, PCNT, ITPRID2, SLC38A9, CDKN2C, POU6F2, MELK, LRCH4, DDAH1, C17orf75, SSBP2, MLEC, IRS2, BTF3L4, SUMO1, LONRF1, SRD5A3, PRICKLE3, EXD3, CCNG1, HIPK1, DENND10, GOLM2, ANKRD13A, ABCA3, ENKD1, HDGF, GORASP2, ZNF367, TMEM45B, MZT2B, MTHFD2L, KIAA0232, AIMP2, DCUN1D4, CHEK1, SF3B1, HSD17B7, ADGRG6, RAPGEF1, MON2, ARRDC1, HECTD4, MPP2, ZNF641, WASF2, CWC25, SLC35F1, PPP2R3C, MNT, WHAMM, RTCB, TMED8, LOXL3, TMEM184C, RCHY1, BRIP1, MUC13, FBXL2, YARS1, ESCO2, HNF4G, GPT2, EEF2KMT, SCARA3, FBXO7, ECHDC1, WDR11, MYH10, MIMS1, MANSC1, IRS1, RMI1, FBXO21, SKIDA1, CCDC149, CEBPG, DPY19L3, ALDH1L2, DYRK1A, CFAP69, LRRC23, MRPS33, ITGA2, SNX13, PTOV1, HOMER1, STAG1, TMCO1, TIFA, ALG9, INPP5B, CFAP36, ZSWIM7, IVD, SOBP, ACOT13, SNX5, UBE2D3, MRPL23, MIS18BP1, MSRB2, TRPC4AP, PKNOX1, CNPY3, SMIM20, SFXN1, PSIP1, WDR17, SSX3, RIGI, ERCC1, BTBD9, HSD11B2, CSNK2A1, NDUFA7, ZC3H12C, TBL2, ABITRAM, HOOK2, IPO8, KIAA0586, MAPK3, PTCHD1, CHCHD2, LIMCH1, B3GNT3, CSPP1, CLTCL1, ZDHHC2, ITPR2, RPS12, PFDN5, MYO19, TMEM161A, KLHL8, VPS37C, LBR, TBC1D8B, TFDP1, FZD3, AAK1, CGRRF1, ANP32B, SCNN1A, CUEDC2, SLC31A1, NPM2, MXD3, RIPK1, NMNAT2, SYTL4, SLC25A28, SETD9, COLEC12, RAVER2, GKAP1, YPEL2, CCDC14, PTPN12, MANEA, NDUFS8, NSD2, RCC1L, NUDT19, PHLDB2, DTWD2, DDX55, IDH1, ABTB2, UBXN1, USPL1, ATG14, PLEKHH1, TES, ACBD5, GIGYF2, SAMD8, THOC2, ZNF331, CEP44, TAF5, USP8, NOTCH2, FAM86B1, NXF2, CLCN3, AIG1, ZMAT3, GAS2L3, KLF15, SCAMP4, RGL3, GAR1, FA2H, TUBGCP3, CDC42EP4, DHRS4, PRIM1, LRPPRC, FRMD8, PANK3, TCEANC2, LIG3, ANKRD54, PKD2, ALKBH4, ZNF677, INTU, DARS1, ABLIM3, CCDC112, FZR1, DCAF10, DENND4C, ZNF14, PUM1, ZCCHC8, UBAC1, RPL38, MEGF8, ASB8, PJA2, ZBTB3, COQ8B, YJU2, IL17RA, ANKRD17, NUFIP2, CDS2, UBIAD1, ALMS1, METTL2A, PCDH7, HELLS, AARS1, TSPAN17, DPCD, ZNF169, AGK, TKT, CDCA4, PIK3C2A, GLCE, DIXDC1, FAM76A, DOK1, SH3D19, MPHOSPH8, SMARCA5, DST, CNTLN, CALHM2, MAP9, PRXL2C, RUNDC3B, DYNLRB1, GSTT1, PHF21A, GPR108, BORCS5, THSD4, USP3, NME7, ZNF444, SLC2A1, KCTD15, LIMA1, PIGA, LRP11, ASNS, MYBL2, CPEB2, GRK6, ANO8, PYM1, APPL2, XPOT, SYNE2, NDUFAF1, IPO7, HYCC2, PPIG, NFE2L2, DYNC1I2, FBXO9, CSNK2A2, EPHA4, ATP5ME, SUV39H2, ST6GALNAC5, ZFP90, ZNF71, ZNF829, CETN2, SLC35B4, SMC1A, ARHGAP11A, MVK, ACSM3, NUS1, ZNF569, MCU, ASXL1, ZHX3, CISD2, SEC23IP, PUS7, TSLIG3B, KIF2A, BCAT2, BEX3, ID2, SNRPA, ASL, KDM7A, RALGPS2, LARS1, DDX11, KIF13B, CEP89, ASF1A, ZSCAN23, NOTCH3, TPGS2, USO1, PHACTR4, PHKA1, ZNF480, BZW1, FHIT, RNF168, EIF3H, MORF4L1, MED8, BPNT2, LDHB, AUNIP, ADAM9, CHPT1, WASHC3, ZBTB16, CDR2, ZNF146, RAB2B, PES1, EIF3J, SYNJ2, MBTD1, ANKRD30B, C20orf96, ZBED4, CENPQ, TPD52L1, NARF, NUDT5, CLGN, CCDC90B, ZSCAN18, ZNF473, NAPB, TMEM53, BBX, FAM193A, KLHL20, ZDHHC23, MFSD12, MLLT10, RCOR1, KIAA1671, COG1, ASCC2, ATP5F1D, CUX1, MRPS6, FAH, PAOX, BEX5, EIF3D, INPP5J, EPCAM, AP3M1, ARMCX5, FBXO46, QNG1, ADGRV1, C2CD3, NCKAP1, IARS1, USB1, STAU2, MFF, GUCY2D, SFT2D2, EIF4B, ATOX1, C1orf21, PCM1, HMGN5, CBFB, SYNE4, RBM41, EVA1C, ARMCX4, TET2, ACTR1B, TFPI, SPPL2A, VCF2, LRSAM1, NACA, MMACHC, NAA35, SCAMP1, GPCPD1, RPLP2, TTC8, HECTD1, NAB1, SLC20A1, STIL, COA1, RPL13A, PHC2, NAGA, TBL1X, CANX, PAPOLG, USP18, DPYSL3, FRAS1, DENND2B, DGKZ, NIBAN2, NUCB1, SNAP91, HSPA4L, FIZ1, POLDIP3, BLVRB, IFNGR2, CBLC, NCOA6, CDK6, SIPA1L1, SMARCA2, ATP2B1, LRFN3, AFG2A, TACO1, TCTN2, GSTO1, SINHCAF, MAP3K12, PROSER3, SCML1, EHBP1L1, TJP1, CD99L2, PLEKHA6, DLG5, KCTD10, LPIN1, SRGAP1, RAD50, SLAIN2, KCTD7, DIP2A, ZNHIT3, ARID1A, MYNN, STX12, OSBP, FBXO11, UCK2, PIGP, OSBPL9, PHGDH, ITGB1, XRCC3, RPS7, PTK2B, CTBP1, HMGXB4, YPEL1, CDR2L, SCOC, SCAMP3, INTS2, SRRT, NUBP1, SLC9A8, GOLM1, POLR3H, PRP4K, ALG11, LYSMD3, LARGE2, CHM, TNIP2, CCDC191, GABRB2, OGFRL1, CDAN1, CNNM1, WRN, SPATS2L, TOR1B, CTPS2, BORA, CREB3L1, ESYT1, SORT1, MRPL48, SP140L, SPRING1, DMAC2L, TFR2, MVD, DUSP22, CCDC159, CENPC, TCF20, NIPSNAP3A, KLC1, VCP, MAN1A2, CBS, APLN, PEX3, ATP2C1, STMN1, FBXL12, UBE2K, CCDC186, ERO1A, SMAGP, DENND6B, SLC7A2, ARHGEF5, SLC9B2, SFXN4, GTF2B, NSMAF, IL10RB, RPP40, INTS13, SPEF2, PRR14L, NKAP, NAGLU, AFG2B, ERLEC1, GRB2, CCM2, UGGT1, S100PBP, TEX264, GATAD2A, WSB1, CDS1, ABLIM1, LAMTOR4, GNL3L, MIS18A, SEC24D, CDC42BPB, GTPBP4, IRX3, MDC1, NPIPA8, RAB3IP, MAP3K9, FDX1, LONRF2, UHRF2, NPIPA7, GOLT1B, PTPN11, RAB31, CARMIL1, SLC35A3, PDE5A, MAPK14, WDTC1, C1orf159, NCBP3, NSDHL, ZNF808, GALE, E2F7, NDUFB2, PAX5, DTD1, SLC22A23, VPS16, FBXO34, AVL9, TCF12, VKORC1L1, UBE3D, NOP16, CLYBL, ARSG, TRIM27, SRRM1, LASP1, ANP32E, COQ3, MAPK1IP1L, DIS3L, RBBP8, MIPOL1, KIF12, PARVA, ST3GAL5, BCL2L13, POP5, KATNB1, HABP2, RBL1, SERAC1, ERO1B, CEP152, ROCK2, SELENOS, ARMC10, RAP1GDS1, GRAMD2B, CLINT1, AGO3, NRSN2, AFDN, PLXDC2, GINS1, TAF15, FOXRED2, ESCO1, DPH5, PRPS2, UBE3A, STK40, SLC2A12, TMPO, PARM1, IVNS1ABP, MRPL19, TST, WDR83, POTEF, POLK, RPL6, NUP205, CLN3, DNAJC8, EIF5B, HACE1, TMEM248, HSDL2, ATG2A, CARNMT1, KGD4, PRPSAP1, FAM216A, FERMT2, SGTA, QPCTL, SLC36A1, CCSER2, ECPAS, RAD54B, NAAA, HMGCR, TAPBP, PDPK1, ZNF12, TRMT61B, SLC29A2, RAD51AP1, UGT2B15, ZNF292, HMBS, PDGFB, PSME3, ZP3, VPS50, COQ5, TRAPPC12, PPP2R5C, TCEAL9, MIOS, SLC17A4, RNF24, SIRAL2, FBLIM1, GTF2F2, TAF3, FH, MED19, PTER, NPTN, BCL6, PITX2, TMEM87A, IFRD1
